Paper: PMC10056434
Gene lists read by software from the paper's tables and supplementary files (Rummagene). Names were converted to human gene symbols, whatever the organism studied; row order is not kept.

Column: viruses-15-00657.nxml--Target
Caption: Toll-like receptors (TLRs), interferon regulators, and cytokines as well as SARS-CoV-2 host receptor proteins (**Table 1**)  Showing the location and function of all the targets as well as their status in COVID-19TLR7IRF5IRF7IL6ACE2TMPRSS2ARESSR
Genes (7): TLR7, ACE2, IRF7, IRF5, IL6, AR, TMPRSS2
